Source: Rummagene, which extracts columns of genes from supplementary tables. Genes are given as human symbols even where the study used another organism, and not in the table's order.

Genes (17): DAD1, MAOA, SNAP29, MYF5, NTS, DHRS4, SDSL, ATG4B, EPHA3, CHST6, SGMS1, RSAD2, GTF2H5, CACNA1S, CASP14, GRB2, MLXIPL
Column: spectrum.00392-24-s0001.docx-4-Candidate_genes

Paper: PMC11960056
